Paper: PMC12480894
Gene lists read by software from the paper's tables and supplementary files (Rummagene). Names were converted to human gene symbols, whatever the organism studied; row order is not kept.

Column: 41598_2025_Article_16870.nxml-Table_2-Gene
Genes (12): PALB2 MSH2 TP53 RECQL4 CHEK2 BRIP1 NTHL1 MITF PTCH1 ATM RAD51C CTC1

Column: 41598_2025_16870_MOESM1_ESM.docx-0-Gene
Genes (14): DIS3L2 RAD50 FANCM RECQL4 FANCD2 EGFR POLE BLM FANCL CTC1 ATM BRCA1 NF1 ATR

Column: 41598_2025_16870_MOESM1_ESM.docx-1-Gene
Genes (22): CHEK2 BRCA2 MSH2 BRCA1 NF1 TP53 ATM PALB2 CDH1 PTEN RAD51C RAD50 RAD51D STK11 RAD51 EPCAM BARD1 SMARCA4 MSH6 MLH1 RAD51B NBN
